Paper: PMC5183803
Gene lists read by software from the paper's tables and supplementary files (Rummagene). Names were converted to human gene symbols, whatever the organism studied; row order is not kept.

Column: 9146378.f1.xlsx-TableS2-target_Gene_ID
Caption: This table contains the ID, compound name, CAS number, source of ingredient, and relevant pharmacological parameters for the 60 ingredients. And the symbol “∗” from the first column is used to denote the corresponding hydrolyzate of the ingredient
Genes (322): LACTB2, MAN2A1, ATP1A1, HSP90AA1, FLT3, SLC6A2, FUT6, HPSE, HTR3A, PDGFRB, YARS1, MPO, PNMT, TNFRSF1A, HTR2C, PYGM, PPP2R2A, ADORA1, LNPEP, HSD17B1, CHRNA7, DHCR7, BACE1, C5AR1, AKR1C2, KCNQ1, ESRRA, CHRNA4, CYP2D6, ITGA2B, DYRK1A, QTRT1, PTPN1, KISS1R, SSTR2, DHODH, SLC5A7, ALOX5, KDM4D, PLAA, SMAD3, MCHR1, SV2A, ADRA2A, CES1, PRF1, CTDSP1, OPRM1, TLR4, LTB4R2, CACNA2D1, ADORA3, ADAM9, GRM8, HRAS, SRD5A1, NT5E, CNR2, NISCH, ELOVL6, PTGER4, HRH3, CDK5, KCNA5, CYP2E1, MMP2, SIGMAR1, CA5B, GSTP1, CYP2B6, TSPO, KARS1, GLB1, HTR1D, LCK, ODC1, BMP4, LPAR3, DPYD, HTR1A, CXCR1, TUBB1, AMD1, CA7, CHRNA10, SELL, F2R, PPP1CC, SAE1, SLC11A2, CAMK2B, XPO1, ICMT, CDC7, STS, ALOX15, CA1, DRD1, ADRA2B, DUOX2, EBP, AVPR2, NR3C1, ADORA2A, CHRNE, CALM1, FABP4, IGFBP3, ABCG2, MC4R, DRD5, FSHR, PLA2G2A, CHRM5, EDNRB, PPP3CA, ENPEP, PRKCA, MIF, CYP1A1, GLI1, APC, CALCRL, MST1R, ABCC1, CA9, CTNNB1, NTSR1, HTR2B, PARP2, CYP24A1, F3, HMGCR, HTR6, POLB, SLC6A3, OPRK1, WEE1, MMP12, CHRND, ATP2A1, NDUFAB1, MMP3, GABBR1, GRB2, CCL5, CSNK2A1, CYP1A2, GDA, FPGS, APP, BDKRB1, ADCY1, SLC22A6, PRKCD, HCN1, CHRM2, MMP13, CDK2, CA2, MAPK10, DGAT1, GART, BHMT, TUBB2B, OGA, CDA, SRC, CYP2C9, SLC10A1, KCNMA1, EPAS1, TDO2, OXTR, ACOX1, DRD3, ERCC5, MAPK14, DNM1, RRM2, EDNRA, ESR1, ALB, ESR2, CHRM1, HRH1, P4HTM, CDK1, HIF1AN, PTGFR, ITGAL, FUCA1, SLC10A2, VCP, RARA, SLC16A7, ACACB, NR1H4, CYP2A6, SPHK1, LTA4H, CHRM4, SLC6A4, ALOX12, SCD, EPHA3, NOS1, PRKCB, GRIK2, BIRC7, IDO1, FUT7, P2RX3, CYP1B1, CCK, AR, TNKS2, XDH, HPGD, ADCY5, GAA, GABRA6, P4HA1, PDF, CHRM3, TUBB, PSMB8, CCR6, SENP6, GSK3B, SMO, PDE2A, LAP3, CES2, CACNA1B, MTNR1B, KDM2A, HSPB1, GRM5, TYR, CHAT, NR1H2, ACHE, PLA2G4B, ACLY, HTR2A, CD38, CACNA1D, SLC18A3, OPRD1, KMO, TRPC4, UGT2B7, HEXB, AOC3, ALDH2, HTR5A, FURIN, BIRC2, FEN1, FCER2, NR3C2, CDK6, CA3, ADRB1, P2RY12, MAOA, SLC16A1, CBR1, FDFT1, MAP2K4, HSD11B2, UBE2I, EHMT2, GLRA1, AKR1B10, SFRP1, PLA2G10, PTGS2, HSD17B3, CHRNA3, SELP, TPSAB1, ALPG, SRD5A2, NOX4, PIM1, AOC1, ADCYAP1R1, MMP9, ADRA2C, BCL2A1, CYP3A4, MLNR, ADRB2, SPHK2, HSD17B2, NTSR2, PHF8, ITGA4, FKBP5, CPN1, PTGS1, MAPT, DHFR, CPB2, CALCA, CASP2, ADRA1B, EP300, DRD4, MAOB, DDR2, ADH1A, RAMP1, PLCG2, GRIN2A, RASGRP3, GRIK1, AHR, MTNR1A, GRIN2B
